Paper: PMC8930703
Source: Rummagene, which extracts columns of genes from supplementary tables. Genes are given as human symbols even where the study used another organism, and not in the table's order.

Column: NIHMS1766777-supplement-Supplementary_Tables.xlsx-ST4_Disease_assoc_Q_0_05-Unnamed_1; NIHMS1766777-supplement-Supplementary_Tables.xlsx-ST8_Disease_adjust_com_var-Unnamed_1
Caption: We performed exome-wide gene-based tests across 57 medical conditions (**Supplementary Tables 1**)
Genes (16): APOB, COL2A1, COL9A3, CRTAP, DSP, GBA1, GCK, GIGYF1, LDLR, MIP, MYBPC3, PCSK9, PKD1, TG, TSHR, TTN

Column: NIHMS1766777-supplement-Supplementary_Tables.xlsx-ST5_Quant_assoc_Q_0_05-Unnamed_1; NIHMS1766777-supplement-Supplementary_Tables.xlsx-ST9_Quant_adjust_com_var-Unnamed_1
Caption: We performed exome-wide gene-based tests across 57 medical conditions (**Supplementary Tables 1**)
Genes (40): ABCA1, ACAN, ADAMTS10, ADAMTS17, ALB, ANGPTL2, ANGPTL3, ANGPTL4, APOA5, APOB, APOC3, BSN, CETP, CHAD, CYP51A1, DTL, GCK, GFPT2, GHSR, GIGYF1, IGF1R, IRS1, JAK2, KCNQ1, LCAT, LDLR, LIPC, LPA, LPL, NF1, NPR2, NR1H3, PAPPA, PCSK9, PDE3B, PIEZO1, PLIN1, SCUBE3, TTN, ZFAT

Column: NIHMS1766777-supplement-Supplementary_Tables.xlsx-ST6_Disease_varinfo_LOVO-Unnamed_21
Caption: We performed exome-wide gene-based tests across 57 medical conditions (**Supplementary Tables 1**)
Genes (17): APOB, CCAR2, COL2A1, COL9A3, CRTAP, DSP, GBA1, GCK, GIGYF1, LDLR, MIP, MYBPC3, PCSK9, PKD1, TG, TSHR, TTN

Column: NIHMS1766777-supplement-Supplementary_Tables.xlsx-ST7_Quant_varinfo_LOVO-Unnamed_17
Caption: We performed exome-wide gene-based tests across 57 medical conditions (**Supplementary Tables 1**)
Genes (41): ABCA1, ACAN, ADAMTS10, ADAMTS17, ALB, ANGPTL2, ANGPTL3, ANGPTL4, APOA5, APOB, APOC3, BSN, CETP, CHAD, CYP51A1, DTL, GCK, GFPT2, GHSR, GIGYF1, IGF1R, IRS1, JAK2, KAT14, KCNQ1, LCAT, LDLR, LIPC, LPA, LPL, NF1, NPR2, NR1H3, PAPPA, PCSK9, PDE3B, PIEZO1, PLIN1, SCUBE3, TTN, ZFAT

Column: NIHMS1766777-supplement-Supplementary_Tables.xlsx-ST10_Disease_penetr_age_onset-Unnamed_1
Caption: We performed exome-wide gene-based tests across 57 medical conditions (**Supplementary Tables 1**)
Genes (19): CCAR2, COL2A1, COL9A3, CRTAP, DSP, GBA1, GCK, GIGYF1, HNF1A, LDLR, MIP, MYBPC3, MYH7, PKD1, PKP2, SCN5A, TG, TSHR, TTN

Column: NIHMS1766777-supplement-Supplementary_Tables.xlsx-ST13_Metabol_genes_biomarkers-Unnamed_1
Caption: We performed exome-wide gene-based tests across 57 medical conditions (**Supplementary Tables 1**)
Genes (25): ABCA1, ALB, ANGPTL3, ANGPTL4, APOA5, APOB, APOC3, BSN, CCAR2, CETP, GCK, GHSR, GIGYF1, JAK2, LCAT, LDLR, LIPC, LPA, LPL, NR1H3, PCSK9, PDE3B, PLIN1, TG, TSHR

Column: NIHMS1766777-supplement-Supplementary_Tables.xlsx-ST16_Clini_panel_PLP_LOF_assoc-Unnamed_1
Caption: We performed exome-wide gene-based tests across 57 medical conditions (**Supplementary Tables 1**)
Genes (62): ABCC8, ABCC9, ACTC1, ACTN2, ANK2, APOB, APPL1, BAG3, BLK, CACNA1C, CACNB2, CALM3, CAV3, CRYAB, CSRP3, DES, DSC2, DSG2, DSP, EYA4, FLNC, GCK, GPD1L, HCN4, HNF1A, HNF4A, INS, JUP, KCNE2, KCNH2, KCNJ11, KCNJ2, KCNQ1, LDLR, LMNA, MYBPC3, MYH7, MYL2, MYL3, MYL4, NEUROD1, NKX2-5, PAX4, PCSK9, PDX1, PKP2, PLN, PPARG, PRKAG2, RAF1, RBM20, RYR2, SCN5A, TCAP, TGFB3, TMEM43, TNNC1, TNNI3, TNNT2, TPM1, TTR, VCL

Column: NIHMS1766777-supplement-Supplementary_Tables.xlsx-ST17_Path_var_in_disease_cases-Unnamed_1
Caption: We performed exome-wide gene-based tests across 57 medical conditions (**Supplementary Tables 1**)
Genes (16): ACTN2, DES, DSP, GCK, HNF1A, LDLR, LMNA, MYBPC3, MYH7, MYL2, PKP2, PRKAG2, RBM20, SCN5A, TMEM43, TTR
